Paper: PMC10019571
Source: Rummagene, which extracts columns of genes from supplementary tables. Genes are given as human symbols even where the study used another organism, and not in the table's order.

Column: pwac005_suppl_supplementary_table.xlsx-Table_S1-Supplementary_Table_1_Human_kinome_screening
Caption: most of which showed similar effects on NF2 S13 phosphorylation (Figs. 1I and S5A; **Table S1**)  Click here for additional data file
Genes (367): AAK1 ABL1 ABL2 ABR ACVR1 ACVR1B ACVR1C ACVR2A ACVRL1 ADCK1 AKT1 AKT2 AKT3 ALK ALPK1 ALPK2 AMHR2 ANKK1 ARAF AURKA AURKC AXL BCKDK BLK BLVRA BMP2K BMPR1A BMPR1B BMPR2 BMX BRAF BRD2 BRD3 BRD4 BRDT BRSK2 BTK BUB1 BUB1B CAMK1 CAMK1D CAMK1G CAMK2A CAMK2B CAMK2D CAMK2G CAMK4 CAMKK1 CAMKK2 CAMKV CASK CDC7 CDK10 CDK11B CDK12 CDK13 CDK15 CDK16 CDK18 CDK19 CDK2 CDK20 CDK3 CDK4 CDK5 CDK6 CDK7 CDK8 CDK9 CDKL4 CHEK1 CHUK CILK1 CLK2 CLK3 COQ8A COQ8B CSF1R CSK CSNK1A1 CSNK1D CSNK1E CSNK1G1 CSNK1G3 CSNK2A1 CSNK2A2 DAPK1 DAPK2 DAPK3 DCLK2 DDR1 DDR2 DMPK DSTYK DYRK1B DYRK2 DYRK4 EGFR EIF2AK1 EIF2AK2 EIF2AK3 EIF2AK4 EPHA10 EPHA2 EPHA3 EPHA4 EPHA8 EPHB1 EPHB6 ERBB2 ERBB3 ERBB4 ERN1 FAM20A FAM20B FASTK FASTKD2 FER FES FGFR1 FGFR2 FGFR3 FGR FLT3 FLT4 FRK FYN GASK1B GRK2 GRK3 GRK4 GRK6 GRK7 GSK3A HASPIN HCK HIPK2 HIPK4 IGF1R IKBKE ILK INSR INSRR IRAK2 IRAK3 IRAK4 ITK JAK1 JAK3 KSR1 KSR2 LCK LIMK1 LIMK2 LMTK2 LYN MAP2K2 MAP2K3 MAP2K5 MAP2K6 MAP2K7 MAP3K11 MAP3K12 MAP3K13 MAP3K14 MAP3K15 MAP3K20 MAP3K6 MAP3K7 MAP3K8 MAP4K1 MAP4K2 MAP4K3 MAP4K4 MAP4K5 MAPK10 MAPK11 MAPK12 MAPK13 MAPK14 MAPK15 MAPK3 MAPK4 MAPK6 MAPK7 MAPK8 MAPK9 MAPKAPK2 MAPKAPK3 MAPKAPK5 MARK2 MAST1 MAST2 MASTL MATK MERTK MET MKNK1 MLKL MOK MOS MST1R MUSK MYLK2 MYLK3 MYLK4 MYO3B NEK1 NEK10 NEK11 NEK2 NEK3 NEK4 NEK5 NEK6 NEK8 NEK9 NLK NME4 NME6 NME8 NPR2 NRBP1 NRBP2 NTRK2 NTRK3 NUAK2 OXSR1 PAK2 PAK4 PAK5 PAK6 PASK PBK PDGFRA PDGFRB PDIK1L PDK1 PDK2 PDK4 PDPK1 PEAK1 PHKG2 PIK3R4 PIM1 PIM2 PIM3 PINK1 PKMYT1 PKN2 PLK1 PLK2 PLK3 PLK4 PNCK POMK PRKAA1 PRKAA2 PRKACA PRKACB PRKACG PRKCA PRKCB PRKCE PRKCG PRKCH PRKCI PRKCQ PRKCZ PRKD1 PRKD2 PRKG1 PRKG2 PRKX PRP4K PSKH1 PSKH2 PTK2 PTK2B PTK6 PTK7 PXK RAF1 RET RIOK1 RIOK2 RIOK3 RIPK1 RIPK2 RIPK3 ROR2 RPS6KA2 RPS6KA3 RPS6KA4 RPS6KA5 RPS6KA6 RPS6KB1 RPS6KC1 RPS6KL1 SBK1 SBK2 SCYL1 SCYL2 SGK1 SGK2 SGK3 SIK1 SLK SNRK SRC SRMS SRPK1 SRPK2 SRPK3 STK10 STK11 STK16 STK25 STK3 STK31 STK32A STK32B STK32C STK33 STK38 STK38L STK40 STRADA STRADB STYK1 SYK TAOK2 TAOK3 TBK1 TEC TESK1 TESK2 TGFBR1 TGFBR2 TIE1 TLK2 TNK1 TNK2 TNNI3K TP53RK TRIB1 TRIB3 TSSK1B TSSK2 TSSK3 TSSK4 TSSK6 TTBK1 TYK2 TYRO3 UHMK1 ULK2 ULK3 ULK4 VRK1 VRK2 VRK3 WHR1 WNK1 WNK4 YES1 ZAP70
